Gene lists read by software from the paper's tables and supplementary files (Rummagene). Names were converted to human gene symbols, whatever the organism studied; row order is not kept.

Genes (15): C3, COL28A1, CX3CL1, EPGN, GPRC5C, HKDC1, HNF1B, KLRC2, PAX2, PDZK1IP1, PTGIS, SACK1A, TM4SF18, TMEM240, VWA5A
Column: JRAAS2022-9582559.pdf-8-Unnamed_0

Paper: PMC9719427
